Source: Rummagene, which extracts columns of genes from supplementary tables. Genes are given as human symbols even where the study used another organism, and not in the table's order.

Genes (99): CALR, ZMIZ1, MAP2K6, PML, PLA2R1, DNAJA3, CGAS, FZR1, ZKSCAN3, HMGA1, BMPR1A, YBX1, FBXO5, ROMO1, WRN, MAPK9, MAP2K3, SPI1, ULK3, NUP62, ID2, PLK2, PRELP, YPEL3, EEF1E1, ZNF277, PRMT6, KAT6A, SIRT6, CDKN1A, RBL1, CDK2, ABL1, IGF1R, TBX3, MME, OPA1, PRKCD, ERCC1, BRCA2, ATM, MAP3K5, NPM1, HLA-G, WNT1, MORC3, NUAK1, CDKN2A, SIRT1, ZMPSTE24, RSL1D1, MIF, WNT16, PAWR, BCL6, SRF, PNPT1, MAP3K3, ING2, ARG2, LMNA, NEK6, ABI3, CDKN2B, SMC5, MAP2K4, MAP2K7, TP63, TBX2, KAT5, HRAS, NSMCE2, SERPINE1, MAPK14, TP53, CDK6, HMGA2, MNT, CHEK2, MAPK11, PTEN, TWIST1, TERF2, MAP2K1, KIR2DL4, CDKN1B, CHEK1, VASH1, B2M, MAPK8, MAPKAPK5, CITED2, CTC1, SLC30A10, MAPK10, NEK4, AKT3, ATR, SMC6
Column: aging-16-205588-s003.xlsx-supplement_1-Unnamed_1

Paper: PMC11006466
